Paper: PMC3489735
Gene lists read by software from the paper's tables and supplementary files (Rummagene). Names were converted to human gene symbols, whatever the organism studied; row order is not kept.

Column: onci-1-798.nxml--Protein
Caption: Fast Real-Time PCR system (Applied Biosystems, Foster City, CA) using the primers shown in **Table 1**  Table 1. Primers sequencesIL-6IL-8IL-10IL-12p35IL-12p40TNF-αCCL2CCL17CCL22CXCL13MRC1VCANGAPDH
Genes (9): CCL17, CCL2, CCL22, CXCL13, GAPDH, IL10, IL6, MRC1, VCAN
